Gene lists read by software from the paper's tables and supplementary files (Rummagene). Names were converted to human gene symbols, whatever the organism studied; row order is not kept.

Genes (34): ACADM, AK3, FDFT1, RPIA, LSS, SLC25A1, NME4, LDHA, IMPA1, LDHAL6B, MVK, SC5D, TKT, MMUT, GK, GMPPA, ADSL, MVD, SQLE, SOAT1, MGLL, HIBADH, PLD2, ETFA, PEPD, PCYT1A, ADSS2, CRLS1, RPE, EBP, GOT2, DCK, PGS1, PMVK
Column: 12859_2023_5487_MOESM7_ESM.xlsx-Two_Targets-DMEM-Unnamed_7; 12859_2023_5487_MOESM7_ESM.xlsx-Two_Targets-DMEM-Unnamed_9; 12859_2023_5487_MOESM7_ESM.xlsx-Two_Targets-DMEM-Unnamed_10
Caption: We identified many combinations using DMEM and Ham’s medium, as listed in Additional file **7**  Additional file 7. A list of two-target combinations identified by the developed AVTD platform

Genes (53): NT5C3A, GOT2, AKR1C1, SGSH, GAPDH, CRLS1, ABCC5, B4GALT7, ME2, SQLE, HMGCLL1, GM2A, SLC5A11, B4GALT2, GLB1L, DCK, ENO1, CMPK1, ISYNA1, NME4, RDH5, PCYT1A, AQP9, ACACB, ACSL1, PGK1, HSD3B7, SLC2A9, GMPR2, SLC12A1, PLD2, SLC29A2, HADHB, SPHK2, GK, PTDSS1, HIBADH, SPHK1, PGS1, PPCDC, HMGCL, MVK, PXDN, PC, ADO, PMVK, CERT1, BPGM, MGLL, GGPS1, OAT, GUK1, SLCO2B1
Column: 12859_2023_5487_MOESM7_ESM.xlsx-Two_Targets-HAM_medium-Symbol; 12859_2023_5487_MOESM7_ESM.xlsx-Two_Targets-HAM_medium-HGNC; 12859_2023_5487_MOESM7_ESM.xlsx-Two_Targets-HAM_medium-ENSG
Caption: We identified many combinations using DMEM and Ham’s medium, as listed in Additional file **7**  Additional file 7. A list of two-target combinations identified by the developed AVTD platform

Genes (26): PGS1, MGLL, GK, PLD2, GUK1, SQLE, ENO1, LSS, FH, GMPR2, MVD, PTDSS1, HIBADH, BPGM, GOT2, DCK, RENBP, PMVK, PGK1, PCYT1A, CRLS1, SC5D, NME4, GAPDH, MVK, MMUT
Column: 12859_2023_5487_MOESM6_ESM.docx-0-Enzyme; 12859_2023_Article_5487.nxml--Enzyme; 12859_2023_5487_MOESM5_ESM.docx-0-Enzyme
Caption: and HPLM are cholesterol-free. The computational results are summarized in Additional files 5 and **6**  Additional file 6. A compilation of one-target enzymes identified through the AVTD platform with RPMI medium complemented with cholesterol, and HPLM medium complemented with cholesterol

Paper: PMC10537911
